Source: Rummagene, which extracts columns of genes from supplementary tables. Genes are given as human symbols even where the study used another organism, and not in the table's order.

Genes (12): PIK3R5, RPL26, FXR2, PFAS, CHD3, PIK3R6, TMEM107, SLC25A35, MPDU1, CTC1, NDEL1, AURKB
Column: pgen.1009543.s009.xlsx-Sheet1-Unnamed_8
Caption: identified in seven genes: CD68, MPDU1, CHD3, BORCS6, NDEL1, and PIK3R6 (Fig 5 and **S6 Table**)  Allele-specific expression results for CFA5.(XLSX)  Click here for additional data file

Genes (48): NFIL3, KLF9, PPARG, PBX1, NKX3-1, RREB1, ZNF740, SP1, SPIB, HINFP, REL, TEAD1, IRF1, HOXA5, NR2F1, GATA3, RUNX1, TBP, MEF2A, NFIC, FOXQ1, TBXT, FOXO3, JUN, HLF, FOXL1, YY1, BRCA1, TP53, FOXD1, SP2, SOX10, STAT1, FOXI1, E2F1, CREB1, IRF2, REST, FOXF2, ZNF354C, SRY, KLF5, ZEB1, ZNF263, PLAG1, NFATC2, FOXC1, CTCF
Column: pgen.1009543.s014.xlsx-Sheet1-Unnamed_5
Caption: suggestive of a difference in binding affinity between the FCR risk and non-risk alleles (**S11 Table**)  Predicted effects of risk variants on transcription factor binding affinity.(XLSX)  Click here for additional data file

Paper: PMC8118335
